Paper: PMC12698246 (part 2 of 3)
Source: Rummagene, which extracts columns of genes from supplementary tables. Genes are given as human symbols even where the study used another organism, and not in the table's order.

Column: alm-46-1-94-supple1.xlsx-Table_S1-Unnamed_5
Genes (411): ABCB1, ABCB11, ABCB4, ABCB7, ABCC2, ABCC9, ABCD3, ABCG5, ABCG8, ACD, ACTG2, ACVR1, ADA, ADAM17, ADK, AGT, AICDA, AKR1D1, ALAD, ALAS2, ALDOB, ALG8, ALG9, AMACR, AMOTL1, ANO1, ARG1, ARID1B, ARVCF, ATG16L1, ATP7B, ATP8B1, ATRX, B9D1, BAAT, BACE2, BCS1L, BICC1, BMP6, BSND, BTK, CASK, CASR, CAVIN1, CC2D2A, CCDC39, CCDC40, CCL2, CCND1, CCNQ, CD3G, CD40LG, CDAN1, CDH18, CDX1, CDX2, CEL, CELSR3, CFTR, CLCNKB, CLDN1, CLDN16, CLDN19, CLDN2, CLMP, COG7, COL7A1, COMT, CP, CPA1, CPOX, CPT2, CREBBP, CTC1, CTLA4, CTNND2, CTRB1, CTRB2, CTRC, CTSB, CXCL8, CYBA, CYBB, CYBRD1, CYP27A1, CYP7A1, CYP7B1, DCDC2, DCLRE1C, DENND3, DES, DESI2, DGAT1, DGUOK, DHCR7, DKC1, DKK1, DKK4, DLL3, DMD, DMPK, DNAAF1, DNAAF11, DNAAF19, DNAAF2, DNAAF3, DNAAF5, DNAH11, DNAH5, DNAI1, DNAI2, DNAJB11, DNAL1, DNMT3B, DOCK8, DSCAM, EAF1, EBF2, ECE1, ECSIT, EDN3, EDNRB, EHHADH, ELP1, EPCAM, EPHX1, EVC2, EYA1, FAH, FAM110B, FANCB, FANCD2, FARSB, FECH, FERMT1, FLNA, FNBP1, FOXF1, FOXP3, FTH1, FTL, FZD3, G6PC3, GABRG2, GAL, GALT, GANAB, GAP43, GATA1, GBA1, GBE1, GDNF, GFRA1, GHRL, GLI3, GLRX5, GNAS, GPBAR1, GRHPR, GUCY2C, HADHA, HAMP, HEPH, HFE, HHIP, HJV, HLA-DQA1, HLA-DRB1, HMBS, HNF1B, HOGA1, HOXD13, HPS1, HPS4, HPS6, HSD17B4, HSD3B7, HYDIN, IARS1, ICOS, IDS, IKBKG, IL10, IL10RA, IL10RB, IL11, IL12B, IL21, IL23R, IL2RA, IL2RG, IL6, INMT, INTU, INVS, IRF5, IRGM, ITGB2, JAG1, JAK2, KCNN3, KIF12, KIF14, KIFBP, KRT8, L1CAM, LCA5, LIG4, LIPA, LRBA, LRP5, LRRK2, LSR, MAGI2, MAPK10, MASP2, MBTPS2, MED12, MEFV, MID1, MKS1, MNX1, MORC4, MPI, MPRIP, MPV17, MRE11, MUC2, MVK, MYCN, MYH14, MYO5B, MYO9B, NBAS, NCF1, NCF2, NCF4, NCLN, NHP2, NKX2-1, NLGN1, NLRC4, NLRP1, NME8, NOD2, NOP10, NOTCH2, NPC1, NPC2, NPHP1, NPHP3, NPHP4, NR1H4, NRG1, NRG3, NRSN1, NRTN, NTRK3, NUP98, NXPH2, ODAD1, OTULIN, PARD3, PAX2, PEX1, PEX10, PEX11B, PEX12, PEX13, PEX14, PEX16, PEX19, PEX2, PEX26, PEX3, PEX5, PEX6, PEX7, PHOX2B, PIGV, PIK3CD, PIK3R1, PKD1, PKD1L1, PKD2, PKHD1, PLCG2, POLG, PPM1F, PPOX, PRKCSH, PROK1, PRSS1, PRSS2, PSPN, PTCH1, PTEN, PTPN2, RAG1, RAG2, RCSD1, RECQL4, RELN, REN, RET, RFX6, RIPK2, RORA, RPGRIP1L, RRM2B, RSPH4A, RSPH9, RTEL1, SALL1, SAMD9, SCN11A, SCP2, SEC23B, SEC61B, SEC63, SEMA3A, SEMA3C, SEMA3D, SERPINA1, SGCD, SGO1, SH2D1A, SHANK3, SIL1, SIX5, SKIC2, SKIC3, SLC10A1, SLC10A2, SLC11A2, SLC12A3, SLC22A4, SLC22A5, SLC25A13, SLC25A38, SLC26A3, SLC27A5, SLC30A10, SLC37A4, SLC40A1, SLC41A1, SLC4A1, SLC6A20, SLC9A3, SMO, SMPD1, SOX10, SOX2, SOX4, SOX6, SPINK1, SPINT2, STAT1, STAT3, STEAP3, STIM1, STN1, STX3, STXBP2, TALDO1, TBATA, TBC1D4, TBXT, TCF4, TERT, TF, TFR2, TGFBR1, TGFBR2, TINF2, TJP2, TLR1, TMEM216, TMEM67, TMEM70, TMPRSS6, TNNI3K, TP63, TRMU, TRPV6, TTC7A, TTLL9, TUBA1A, TYK2, TYMP, UGT1A1, UNC45A, UROD, UROS, USP53, UTP4, VAMP5, VCL, VIPAS39, VPS33B, WAS, WDPCP, WDR83OS, WNT3A, WRAP53, XIAP, YARS1, ZAP70, ZEB2, ZFYVE19, ZIC3

Column: alm-46-1-94-supple1.xlsx-Table_S1-Unnamed_6
Genes (147): ACAN, AKT2, AKT3, ANKRD11, ASXL2, ATRIP, ATRX, BLM, BRAF, BRCA2, BRIP1, BRWD3, BTK, CBL, CCDC8, CDC6, CDKN1C, CDT1, CEP57, CHD7, CHD8, COL1A1, CPAP, CREBBP, CRIPT, CUL7, DHCR7, DIS3L2, DNA2, DNMT3A, DOK7, EED, EP300, EPHX1, ERCC4, ERCC6, ERCC8, EZH2, FANCA, FANCB, FANCC, FANCD2, FANCE, FANCF, FANCG, FANCI, FANCL, FANCM, FGD1, FGF8, FGFR1, FGFR3, GH1, GHR, GHRHR, GHSR, GLI2, GLI3, GPC3, GPR161, H1-4, HDAC8, HERC1, HESX1, HMGA2, HRAS, IFT172, IGF1, IGF1R, IGF2, IGFALS, IGFBP1, IGFBP3, INSR, KDM6A, KMT2D, KRAS, LHX3, LHX4, LIG1, LIG4, LZTR1, MAP2K1, MAP2K2, MCM5, MTOR, NBAS, NBN, NFIB, NFIX, NIPBL, NRAS, NSD1, OBSL1, OFD1, ORC1, ORC4, ORC6, OTX2, PALB2, PAPPA2, PCNT, PIK3CA, PIK3R1, PITX2, PLAG1, PNPLA6, POU1F1, PPP1CB, PPP2R5D, PROKR2, PROP1, PTEN, PTPN11, RAD21, RAF1, RAPSN, RBBP8, RIT1, RNPC3, ROR2, RPL10, RPS6KA3, SAMD9, SHOC2, SHOX, SHOX2, SLX4, SMARCAL1, SMC1A, SMC3, SOS1, SOS2, SOX2, SOX3, SPRED1, SRCAP, STAT5B, SUZ12, TBCE, THRB, TOP3A, TRIM37, UBE2T, WRN, XRCC4, ZFP57

Column: alm-46-1-94-supple1.xlsx-Table_S1-Unnamed_7
Genes (782): ABCB7, ABCG5, ABCG8, ABI3, ABL1, ACD, ACKR1, ACP5, ACSL6, ACTB, ACTN1, ACVR1, ACVRL1, ADA, ADA2, ADAM17, ADAMTS13, ADAR, AICDA, AIRE, AK1, AK2, ALAS2, ALDOA, ALPI, AMN, ANK1, ANKRD26, ANKRD34A, ANKRD35, ANO6, AP1S3, AP3B1, AP3D1, APOH, APOL1, ARHGAP26, ARHGEF1, ARPC1B, ASXL1, ATM, ATP6AP1, ATP7B, ATRX, B2M, BAAT, BACH2, BCL10, BCL11B, BCOR, BCORL1, BLM, BLNK, BLOC1S3, BLOC1S5, BLOC1S6, BMP6, BRAF, BRCA1, BRCA2, BRIP1, BTK, C1QA, C1QB, C1QC, C1R, C1S, C2, C3, C4A, C4B, C5, C6, C7, C8A, C8B, C8G, C9, CALR, CARD11, CARD14, CARD9, CARMIL2, CASP10, CASP8, CBL, CBLB, CBLC, CBLIF, CCBE1, CD19, CD247, CD27, CD36, CD3D, CD3E, CD3G, CD4, CD40, CD40LG, CD46, CD55, CD59, CD70, CD79A, CD79B, CD81, CD8A, CDAN1, CDC42, CDCA7, CDIN1, CDKN2A, CEBPA, CEBPE, CFB, CFD, CFH, CFHR1, CFHR2, CFHR3, CFHR4, CFHR5, CFI, CFP, CFTR, CHD7, CHEK2, CHST14, CIB1, CIITA, CLCN7, CLPB, CNBP, COL1A1, COL2A1, COL3A1, COL5A1, COL5A2, COLEC11, COPA, CORO1A, COX4I2, CP, CR2, CSF2RA, CSF2RB, CSF3R, CTC1, CTLA4, CTNNBL1, CTPS1, CTSC, CUBN, CUX1, CXCR4, CYB5A, CYB5R3, CYBA, CYBB, CYBC1, CYBRD1, CYCS, DBR1, DCLRE1B, DCLRE1C, DDX41, DEF6, DHFR, DIAPH1, DIPK2B, DKC1, DNAJC21, DNASE1L3, DNASE2, DNMT3A, DNMT3B, DOCK2, DOCK8, DTNBP1, EFL1, EGLN1, EGLN2, EGLN3, ELANE, ELF4, ENG, ENO1, EPAS1, EPB41, EPB42, EPCAM, EPG5, EPHB2, EPHX1, EPO, EPOR, ERBIN, ERCC2, ERCC3, ERCC4, ERCC6L2, ETV6, EXTL3, EZH2, F10, F11, F12, F13A1, F13B, F2, F2R, F3, F5, F7, F8, F9, FAAP24, FADD, FANCA, FANCB, FANCC, FANCD2, FANCE, FANCF, FANCG, FANCI, FANCL, FANCM, FAS, FASLG, FAT4, FBF1, FBRS, FBXW7, FCGR1A, FCGR2A, FCGR2B, FCGR3A, FCGR3B, FCGRT, FCHO1, FCN3, FECH, FERMT1, FERMT3, FGA, FGB, FGG, FLI1, FLNA, FLT3, FNIP1, FOXM1, FOXN1, FOXP3, FPR1, FPR2, FPR3, FTCD, FTH1, FTL, FYB1, G6PC3, G6PD, GAD1, GALE, GATA1, GATA2, GBA1, GCLC, GFI1, GFI1B, GGCX, GINS1, GLRX5, GNAS, GNE, GP1BA, GP1BB, GP6, GP9, GPI, GPX1, GSR, GSS, GTF2H5, GUCY2C, HABP2, HAMP, HAVCR2, HAX1, HBA1, HBA2, HBB, HBD, HBE1, HBG1, HBG2, HELLS, HEPH, HFE, HIF1A, HJV, HK1, HMOX1, HOXA11, HPS1, HPS3, HPS4, HPS5, HPS6, HRAS, HRG, HSPA9, HTRA2, HYOU1, ICOS, ICOSLG, IDH1, IDH2, IFIH1, IFNAR1, IFNAR2, IFNG, IFNGR1, IFNGR2, IGLL1, IKBKB, IKBKG, IKZF1, IKZF5, IL10, IL10RA, IL10RB, IL12B, IL12RB1, IL12RB2, IL17A, IL17F, IL17RA, IL17RC, IL18, IL18BP, IL1RN, IL21, IL21R, IL22, IL23A, IL23R, IL2RA, IL2RB, IL2RG, IL31RA, IL36RN, IL6, IL6R, IL6ST, IL7R, INO80, IRAK1, IRAK4, IRF1, IRF2BP2, IRF3, IRF4, IRF7, IRF8, IRF9, ISG15, ITCH, ITGA10, ITGA2, ITGA2B, ITGAM, ITGB2, ITGB3, ITK, ITPKB, IVNS1ABP, JAGN1, JAK1, JAK2, JAK3, KCNN4, KDM6A, KDSR, KIF23, KIT, KLF1, KLKB1, KMT2A, KMT2D, KNG1, KRAS, LAMTOR2, LARS2, LAT, LCK, LIG1, LIG4, LIX1L, LMAN1, LPA, LPIN2, LRBA, LRRC8A, LYST, LYZ, MAD2L2, MAGT1, MALT1, MAP3K14, MAPK8, MASP1, MASP2, MASTL, MBL2, MCFD2, MCM10, MCM4, MECOM, MED13L, MEFV, MICA, MLH1, MOGS, MPI, MPIG6B, MPL, MPO, MRE11, MRTFA, MS4A1, MSH2, MSH6, MSN, MTHFD1, MTHFR, MTPAP, MTR, MTRR, MVK, MYD88, MYH9, MYO5B, MYSM1, NAF1, NBAS, NBEA, NBEAL2, NBN, NCF1, NCF2, NCF4, NCKAP1L, NCOR2, NCSTN, NDUFB11, NF1, NFAT5, NFE2L2, NFKB1, NFKB2, NFKBIA, NFKBID, NHEJ1, NHP2, NLRC4, NLRP1, NLRP12, NLRP3, NOD2, NOP10, NOS2, NOTCH1, NPM1, NRAS, NSMCE3, NT5C3A, NUDT1, OAS1, ODC1, ORAI1, OSTM1, OTULIN, P2RX1, P2RY12, PALB2, PARN, PARP1, PAX1, PAX5, PDGFRA, PEPD, PEX11B, PFKM, PGK1, PGM3, PHF6, PIAS3, PIEZO1, PIGA, PIGT, PIK3CD, PIK3CG, PIK3R1, PKLR, PLA2G4A, PLAT, PLAU, PLCG2, PLEKHM1, PLG, PMS2, PNP, POLA1, POLD1, POLD2, POLE, POLE2, POLR3A, POLR3C, POLR3F, POLR3GL, POMP, PRF1, PRKACG, PRKCD, PRKDC, PRKG1, PROC, PROCR, PROS1, PROZ, PSEN1, PSENEN, PSMA3, PSMB10, PSMB4, PSMB8, PSMB9, PSMG2, PSTPIP1, PTEN, PTGS1, PTPN11, PTPN2, PTPN22, PTPRC, PTPRJ, PUS1, RAB27A, RAC2, RAD21, RAD51, RAD51C, RAG1, RAG2, RANBP2, RASGRP1, RASGRP2, RBCK1, RBM8A, RC3H1, RECQL4, REL, RELA, RELB, RELN, RET, RFX5, RFXANK, RFXAP, RGS2, RHAG, RHOH, RIPK1, RNASEH2A, RNASEH2B, RNASEH2C, RNF168, RNF31, RORC, RPL11, RPL13, RPL15, RPL18, RPL19, RPL23, RPL26, RPL27, RPL31, RPL35, RPL35A, RPL36, RPL5, RPL9, RPS10, RPS14, RPS15, RPS17, RPS19, RPS20, RPS24, RPS26, RPS27, RPS27A, RPS28, RPS29, RPS7, RPSA, RTEL1, RUNX1, SAMD3, SAMD9, SAMD9L, SAMHD1, SART3, SBDS, SEC23B, SEC61A1, SEMA3E, SERPINA1, SERPINA10, SERPINC1, SERPIND1, SERPINE1, SERPINF2, SERPING1, SETBP1, SF3B1, SGPL1, SH2B3, SH2D1A, SH3BP1, SH3BP2, SH3KBP1, SKIC2, SKIC3, SLC11A2, SLC13A4, SLC19A2, SLC25A38, SLC29A3, SLC2A1, SLC34A1, SLC35A1, SLC35C1, SLC37A4, SLC39A7, SLC40A1, SLC45A2, SLC46A1, SLC4A1, SLC7A7, SLFN14, SLX4, SMAD4, SMARCAL1, SMARCD2, SMC1A, SMC3, SNX10, SOCS1, SP110, SPINK5, SPPL2A, SPTA1, SPTB, SRC, SRP54, SRP72, SRSF2, STAG2, STAT1, STAT2, STAT3, STAT4, STAT5A, STAT5B, STEAP3, STIM1, STING1, STK4, STN1, STX11, STXBP2, TAP1, TAP2, TAPBP, TBK1, TBX1, TBXA2R, TBXAS1, TCF3, TCIRG1, TCN2, TERT, TET2, TF, TFPI, TFR2, TFRC, TGFB1, TGFBR1, TGFBR2, THBD, THPO, TICAM1, TINF2, TIRAP, TLR3, TLR7, TMC6, TMC8, TMPRSS6, TNFAIP3, TNFRSF11A, TNFRSF13B, TNFRSF13C, TNFRSF1A, TNFRSF4, TNFRSF9, TNFSF11, TNFSF12, TNFSF13, TNIP1, TNXB, TOM1, TOP2B, TOP3A, TP53, TPI1, TPM4, TPP2, TRAF3, TRAF3IP2, TREX1, TRIM22, TRNT1, TRPM7, TSPAN14, TSR2, TTC7A, TUBB1, TUBGCP3, TXNIP, TYK2, U2AF1, UBE2T, UMPS, UNC119, UNC13D, UNC93B1, UNG, UROS, USB1, USP18, VHL, VIPAS39, VKORC1, VPS13B, VPS33B, VPS45, VWF, WAS, WDR1, WIPF1, WRAP53, WT1, XIAP, XK, XRCC2, YARS2, ZAP70, ZBTB24, ZC3HC1, ZFP36, ZNF34, ZNF341, ZRSR2

Column: alm-46-1-94-supple1.xlsx-Table_S1-Unnamed_8
Genes (522): ABCC1, ABHD12, ABHD5, ABR, ACAN, ACTB, ACTG1, ADCY1, ADD1, ADD2, ADD3, ADGRV1, AFG2A, AIFM1, ALDH1A2, ALMS1, AP3D1, APAF1, AQP1, AQP2, AQP3, AQP4, AQP5, AQP6, AR, ARSB, ATF2, ATOH1, ATP1A2, ATP2B2, ATP6V0A4, ATP6V1B1, ATP6V1B2, ATP8B1, AVPR2, AXIN1, BARHL1, BBS1, BBS4, BCAP31, BCR, BCS1L, BDNF, BDP1, BLOC1S5, BLOC1S6, BMP4, BMP5, BSN, BSND, BTD, CABP2, CACNA1A, CACNA1D, CACNB2, CACNG2, CASP3, CATSPER2, CAV1, CCDC50, CCL2, CCL4, CCL5, CCND1, CCR5, CD151, CD164, CD276, CD4, CD40, CD80, CD86, CDC14A, CDC6, CDH23, CDKN1B, CDKN2D, CDT1, CEACAM16, CELSR1, CEP78, CGA, CHD7, CHGA, CHRNA9, CIB2, CISD2, CKB, CLDN11, CLDN14, CLDN9, CLIC5, CLNS1A, CLPP, CLRN1, CNRIP1, COA8, COCH, COL11A1, COL11A2, COL2A1, COL4A3, COL4A4, COL4A5, COL4A6, COL9A1, COL9A2, COL9A3, CPLX1, CRYM, CSF2, CTLA4, CXCL1, CXCL10, CXCL8, CXCL9, DACT1, DDB2, DDR1, DEFB1, DHODH, DIABLO, DIAPH1, DIAPH3, DIO2, DIO3, DLX2, DLX5, DMD, DMXL2, DNMT1, DPT, DSPP, DTNA, DVL1, DVL2, DVL3, EDN3, EDNRA, EDNRB, EFTUD2, EIF4A3, ELMOD3, EPHB1, EPHB2, EPHB3, EPS8, EPS8L2, ERAL1, ERBB4, ERCC1, ERCC2, ERCC3, ERCC4, ERCC5, ESPN, ESR1, ESR2, ESRP1, ESRRB, EVC, EYA1, EYA4, FABP4, FAS, FBXO2, FCHO1, FCHO2, FDXR, FGF10, FGF3, FGFR1, FGFR2, FGFR3, FIGN, FKBP14, FLNA, FOS, FOXC1, FOXF2, FOXG1, FOXI1, FOXI3, FOXP3, FRAS1, FREM2, FZD3, FZD6, GATA3, GBX2, GDF6, GFER, GFI1, GIPC3, GJA1, GJB1, GJB2, GJB3, GJB4, GJB5, GJB6, GLI3, GNAI3, GPSM2, GPX1, GPX4, GPX5, GRHL2, GRID1, GRIP1, GRXCR1, GRXCR2, GSC, GSDME, GSTM1, GSTP1, GSTT1, GUSB, HAAO, HAL, HARS1, HARS2, HCFC1, HES1, HES5, HGF, HLA-A, HLA-B, HLA-C, HLA-DQA1, HLA-DRB1, HLA-DRB5, HMX1, HMX2, HMX3, HOMER2, HOXA1, HOXA2, HOXB1, HSD17B4, HSPA1A, HSPA9, HTRA2, ICAM1, IFNG, IFT88, IGF1, IL10, IL18, IL1A, IL1B, IL1R1, IL2, IL2RA, IL6, ILDR1, IRF7, ITGA8, JAG1, JAG2, KARS1, KCNA1, KCNA4, KCNA5, KCNE1, KCNE3, KCNJ10, KCNMA1, KCNQ1, KCNQ4, KDM6A, KIT, KITLG, KMT2D, LAMA2, LARGE1, LARS2, LEMD3, LFNG, LHFPL5, LHX3, LMO4, LMX1A, LOXHD1, LRIG3, LRP2, LRTOMT, LTF, MAFB, MAP1A, MARVELD2, MASP1, MCOLN3, MICA, MIF, MITF, MKKS, MMP9, MN1, MOS, MPV17, MRPS12, MSRB3, MSX2, MTAP, MTHFR, MTNR1B, MTR, MTRR, MYD88, MYH14, MYH9, MYO15A, MYO1A, MYO1C, MYO1F, MYO3A, MYO6, MYO7A, NAGA, NARS2, NAV2, NDP, NDUFS2, NEU1, NEUROD1, NEUROG1, NF1, NFKB1, NFKBIA, NKX3-2, NLRP3, NOS2, NOS3, NOTCH1, NOTCH2, NOTCH3, NOX3, NOXO1, NPR1, NPR2, NPR3, NR2F1, NR4A3, NTF3, NTN1, NTRK2, NTRK3, OC90, OFD1, OPA1, ORC1, ORC4, ORC6, OSBPL2, OTOA, OTOF, OTOG, OTOGL, OTOP1, OTOR, OTX1, OTX2, P2RX2, PARP1, PAX2, PAX3, PCDH15, PDZD7, PET100, PHEX, PIK3C2A, PITX2, PJVK, PLCB4, PLEK, PMP22, PNOC, PNPT1, POLD1, POLH, POLR1A, POLR1C, POLR1D, PON1, PON2, PORCN, POU1F1, POU3F4, POU4F3, PPP3R1, PRKCB, PROP1, PRPS1, PRRX1, PRRX2, PTGS2, PTK7, PTPN22, PTPRQ, RARA, RARB, RARG, RASA1, RDX, REL, RELA, RIPOR2, RPGR, RPS28, RPS6KA3, S1PR2, SALL1, SALL4, SCARB2, SCRIB, SDHD, SEMA3D, SERAC1, SERPINB6, SF3B4, SGPL1, SIK1, SIX1, SIX5, SLC12A2, SLC12A6, SLC12A7, SLC17A8, SLC19A2, SLC1A3, SLC26A4, SLC26A5, SLC29A3, SLC30A4, SLC33A1, SLC4A11, SLC4A7, SLC52A2, SLC52A3, SLC8A1, SLC9A1, SLITRK6, SMPX, SMS, SNAI2, SOBP, SOD1, SOD2, SOX10, SOX2, SOX9, SPATC1L, SPINK5, SPNS2, SPRY2, ST3GAL5, STAT3, STRC, SYNE4, SYNJ2, TBC1D24, TBL1X, TBX1, TBX10, TCF21, TCOF1, TECTA, TFAP2A, TFB1M, TGFA, TGFB2, THRA, THRB, TIMCC, TIMM8A, TJP2, TLR10, TLR2, TLR3, TLR4, TLR7, TLR8, TLR9, TMC1, TMEM132E, TMIE, TMPRSS3, TMPRSS5, TMTC2, TNC, TNF, TNFAIP3, TNFRSF11B, TNFRSF1A, TNIP1, TOP2B, TPRN, TRIOBP, TRMU, TRPV4, TSHR, TSPEAR, TUB, TWSG1, TYRP1, UCN, USH1C, USH1G, USH2A, USP48, VANGL2, VCAM1, VHL, WBP2, WFS1, WHRN, WIF1, XPA, XPC, YAP1, YARS1

Column: alm-46-1-94-supple1.xlsx-Table_S1-Unnamed_9
Genes (473): ABI3, ACD, ACP5, ACTB, ADA, ADA2, ADAM17, ADAR, AICDA, AIRE, AK2, ALPI, AP1S3, AP3B1, AP3D1, APOL1, ARHGEF1, ARPC1B, ATM, ATP6AP1, B2M, BACH2, BCL10, BCL11B, BLM, BLNK, BLOC1S6, BRCA1, BRCA2, BTK, C1QA, C1QB, C1QC, C1R, C1S, C2, C3, C4A, C4B, C5, C6, C7, C8A, C8B, C8G, C9, CARD11, CARD14, CARD9, CARMIL2, CASP10, CASP8, CCBE1, CD19, CD247, CD27, CD3D, CD3E, CD3G, CD4, CD40, CD40LG, CD46, CD55, CD59, CD70, CD79A, CD79B, CD81, CD8A, CDC42, CDCA7, CEBPE, CFB, CFD, CFH, CFHR1, CFHR2, CFHR3, CFHR4, CFHR5, CFI, CFP, CFTR, CHD7, CIB1, CIITA, CLCN7, CLPB, CNBP, COLEC11, COPA, CORO1A, CR2, CSF2RA, CSF2RB, CSF3R, CTC1, CTLA4, CTNNBL1, CTPS1, CTSC, CXCR4, CYBA, CYBB, CYBC1, DBR1, DCLRE1B, DCLRE1C, DEF6, DIPK2B, DKC1, DNAJC21, DNASE1L3, DNASE2, DNMT3B, DOCK2, DOCK8, EFL1, ELANE, ELF4, EPCAM, EPG5, ERBIN, ERCC2, ERCC3, ERCC4, ERCC6L2, EXTL3, F12, FAAP24, FADD, FANCF, FANCI, FANCM, FAS, FASLG, FAT4, FBF1, FBRS, FCGR1A, FCGR2A, FCGR2B, FCGR3A, FCGR3B, FCGRT, FCHO1, FCN3, FERMT1, FERMT3, FNIP1, FOXM1, FOXN1, FOXP3, FPR1, FPR2, FPR3, G6PC3, G6PD, GAD1, GATA1, GATA2, GFI1, GINS1, GTF2H5, GUCY2C, HAVCR2, HAX1, HELLS, HMOX1, HPS1, HPS4, HPS6, HTRA2, HYOU1, ICOS, ICOSLG, IFIH1, IFNAR1, IFNAR2, IFNG, IFNGR1, IFNGR2, IGLL1, IKBKB, IKBKG, IKZF1, IL10, IL10RA, IL10RB, IL12B, IL12RB1, IL12RB2, IL17A, IL17F, IL17RA, IL17RC, IL18, IL18BP, IL1RN, IL21, IL21R, IL22, IL23A, IL23R, IL2RA, IL2RB, IL2RG, IL31RA, IL36RN, IL6, IL6R, IL6ST, IL7R, INO80, IRAK1, IRAK4, IRF2BP2, IRF3, IRF4, IRF7, IRF8, IRF9, ISG15, ITCH, ITGAM, ITGB2, ITK, ITPKB, IVNS1ABP, JAGN1, JAK1, JAK3, KDM6A, KMT2A, KMT2D, KRAS, LAMTOR2, LAT, LCK, LIG1, LIG4, LPIN2, LRBA, LRRC8A, LYST, LYZ, MAGT1, MALT1, MAP3K14, MAPK8, MASP1, MASP2, MBL2, MCM10, MCM4, MED13L, MEFV, MICA, MOGS, MPI, MPO, MRE11, MRTFA, MS4A1, MSH6, MSN, MTHFD1, MTPAP, MVK, MYD88, MYO5B, MYSM1, NBAS, NBN, NCF1, NCF2, NCF4, NCKAP1L, NCOR2, NCSTN, NFAT5, NFE2L2, NFKB1, NFKB2, NFKBIA, NFKBID, NHEJ1, NHP2, NLRC4, NLRP1, NLRP12, NLRP3, NOD2, NOP10, NOS2, NRAS, NSMCE3, OAS1, ODC1, ORAI1, OSTM1, OTULIN, PARN, PARP1, PAX1, PEPD, PGM3, PIK3CD, PIK3CG, PIK3R1, PLCG2, PLEKHM1, PMS2, PNP, POLA1, POLD1, POLD2, POLE, POLE2, POLR3A, POLR3C, POLR3F, POMP, PRF1, PRKCD, PRKDC, PSEN1, PSENEN, PSMA3, PSMB10, PSMB4, PSMB8, PSMB9, PSMG2, PSTPIP1, PTEN, PTPN2, PTPN22, PTPRC, RAB27A, RAC2, RAG1, RAG2, RANBP2, RASGRP1, RBCK1, RC3H1, RECQL4, REL, RELA, RELB, RELN, RET, RFX5, RFXANK, RFXAP, RHOH, RIPK1, RNASEH2A, RNASEH2B, RNASEH2C, RNF168, RNF31, RORC, RPSA, RTEL1, SAMD3, SAMD9, SAMD9L, SAMHD1, SART3, SBDS, SEC61A1, SEMA3E, SERPING1, SGPL1, SH2D1A, SH3BP2, SH3KBP1, SKIC2, SKIC3, SLC13A4, SLC29A3, SLC35C1, SLC37A4, SLC39A7, SLC46A1, SLC7A7, SMARCAL1, SMARCD2, SNX10, SOCS1, SP110, SPINK5, SPPL2A, SRP54, STAT1, STAT2, STAT3, STAT4, STAT5A, STAT5B, STIM1, STING1, STK4, STN1, STX11, STXBP2, TAP1, TAP2, TAPBP, TBK1, TBX1, TCF3, TCIRG1, TCN2, TERT, TET2, TFRC, TGFB1, TGFBR1, TGFBR2, THBD, TICAM1, TINF2, TIRAP, TLR3, TLR7, TMC6, TMC8, TNFAIP3, TNFRSF11A, TNFRSF13B, TNFRSF13C, TNFRSF1A, TNFRSF4, TNFRSF9, TNFSF11, TNFSF12, TNFSF13, TNIP1, TOM1, TOP2B, TPP2, TRAF3, TRAF3IP2, TREX1, TRIM22, TRNT1, TSPAN14, TTC7A, TUBGCP3, TYK2, UNC119, UNC13D, UNC93B1, UNG, USB1, USP18, VPS13B, VPS45, WAS, WDR1, WIPF1, WRAP53, XIAP, ZAP70, ZBTB24, ZC3HC1, ZFP36, ZNF34, ZNF341

Column: alm-46-1-94-supple1.xlsx-Table_S1-Unnamed_10
Genes (924): AARS2, AASS, ABAT, ABCA1, ABCB11, ABCB4, ABCB6, ABCB7, ABCC8, ABCD1, ABCD3, ABCD4, ABCG2, ABCG5, ABCG8, ABHD12, ABHD5, ACAD8, ACAD9, ACADL, ACADM, ACADS, ACADSB, ACADVL, ACAT1, ACO2, ACOX1, ACSF3, ACY1, ADA, ADAR, ADSL, AFG2A, AFG3L2, AGA, AGK, AGL, AGPS, AGXT, AHCY, AIFM1, AK2, AKR1D1, ALAD, ALAS2, ALDH18A1, ALDH1B1, ALDH3A2, ALDH4A1, ALDH5A1, ALDH6A1, ALDH7A1, ALDOA, ALDOB, ALG1, ALG11, ALG12, ALG13, ALG14, ALG2, ALG3, ALG6, ALG8, ALG9, ALPL, AMACR, AMN, AMPD1, AMT, ANO10, AOX1, APOA1, APOA5, APOB, APOC2, APOE, APRT, APTX, ARG1, ARSA, ARSB, ARSG, ARSL, ASAH1, ASL, ASPA, ASPNAT, ASS1, ATAD3A, ATAD3B, ATIC, ATP13A2, ATP5F1A, ATP5F1B, ATP5F1C, ATP5F1D, ATP5F1E, ATP5MC1, ATP5MC2, ATP5MC3, ATP5ME, ATP5MF, ATP5MG, ATP5MGL, ATP5MK, ATP5PB, ATP5PD, ATP5PF, ATP5PO, ATP6AP1, ATP6V0A2, ATP7A, ATP7B, ATP8B1, ATPAF1, ATPAF2, ATXN7, AUH, B3GALNT2, B3GALT6, B3GAT3, B3GLCT, B4GALT1, B4GALT7, BAAT, BCAT1, BCAT2, BCKDHA, BCKDHB, BCKDK, BCS1L, BDH1, BOLA1, BOLA2, BOLA3, BTD, C19orf12, C1GALT1C1, C1QBP, CA5A, CAD, CARS2, CAT, CBLIF, CBS, CD320, CEP89, CETP, CHCHD10, CHKB, CHST14, CHST3, CHST6, CHSY1, CISD2, CLCN6, CLDN16, CLDN19, CLN3, CLN5, CLN6, CLN8, CLPB, CLPP, CLPS, CLPX, CNDP1, CNNM2, COA1, COA3, COA4, COA5, COA6, COA7, COA8, COASY, COG1, COG2, COG4, COG5, COG6, COG7, COG8, COQ2, COQ4, COQ5, COQ6, COQ7, COQ8A, COQ8B, COQ9, COX10, COX11, COX14, COX15, COX16, COX17, COX18, COX19, COX20, COX4I1, COX4I2, COX5A, COX5B, COX6A1, COX6A2, COX6B1, COX6B2, COX6C, COX7A1, COX7A2, COX7B, COX7B2, COX7C, COX8A, COXFA4, CP, CPOX, CPS1, CPT1A, CPT2, CRAT, CRPPA, CSTB, CTBP1, CTH, CTNS, CTSA, CTSC, CTSD, CTSF, CTSK, CUBN, CYC1, CYCS, CYP24A1, CYP27A1, CYP7A1, CYP7B1, D2HGDH, DARS1, DARS2, DBH, DBT, DCC, DCXR, DDC, DDOST, DGUOK, DHCR24, DHCR7, DHDDS, DHFR, DHFR2, DHODH, DHTKD1, DIABLO, DIAPH1, DLAT, DLD, DLST, DMGDH, DNA2, DNAJC12, DNAJC19, DNAJC5, DNM1L, DNM2, DOLK, DPAGT1, DPEP1, DPM1, DPM2, DPM3, DPYD, DPYS, DTD1, DYM, EARS2, EBP, ECHS1, ECSIT, EGF, ELAC2, ENO3, EPG5, EPM2A, EPRS1, ERAL1, ERCC6L2, ETFA, ETFB, ETFDH, ETHE1, EXT1, EXT2, FA2H, FAH, FAR1, FARS2, FASTKD2, FBP1, FBP2, FBXL4, FDX2, FDXR, FECH, FGF12, FGFR2, FH, FKRP, FKTN, FLAD1, FMO3, FOLR1, FOLR2, FOLR3, FOXRED1, FTCD, FUCA1, FUT8, FXN, FXYD2, G6PC1, G6PC3, GAA, GABRG2, GALC, GALE, GALK1, GALNS, GALNT12, GALNT2, GALNT3, GALT, GAMT, GARS1, GATB, GATC, GATM, GBA1, GBE1, GCDH, GCH1, GCLC, GCSH, GDAP1, GFER, GFM1, GFM2, GFPT1, GGT1, GK, GLA, GLB1, GLDC, GLRA1, GLRX5, GLS, GLUD1, GLUL, GLYCTK, GM2A, GMPPB, GNE, GNMT, GNPAT, GNPTAB, GNPTG, GNS, GORAB, GPD1, GPHN, GRHPR, GRN, GSS, GTPBP3, GUF1, GUSB, GYG1, GYG2, GYS1, GYS2, HAAO, HADH, HADHA, HADHB, HAL, HAMP, HARS2, HCCS, HCFC1, HEXA, HEXB, HFE, HGD, HGSNAT, HIBCH, HJV, HLCS, HMBS, HMGCL, HMGCS2, HOGA1, HPD, HPRT1, HPS1, HSD17B10, HSD17B4, HSD3B7, HSPA9, HSPD1, HSPE1, HTRA2, HTT, HYAL1, HYKK, IARS1, IARS2, IBA57, IDH1, IDH2, IDH3A, IDH3B, IDS, IDUA, IER3IP1, ISCA1, ISCA2, ISCU, ITPA, IVD, KARS1, KCTD7, KHK, KIF5A, KYNU, L2HGDH, LACTB, LAMP2, LARGE1, LARS1, LARS2, LBR, LCAT, LCT, LDHA, LDLR, LDLRAP1, LETM1, LFNG, LIAS, LIPA, LIPC, LIPI, LIPT1, LIPT2, LMBRD1, LONP1, LPIN1, LPL, LRPPRC, LYRM4, LYRM7, MAGT1, MAN1B1, MAN2B1, MANBA, MAOA, MARS2, MAT1A, MCCC1, MCCC2, MCEE, MCOLN1, MDH2, MECR, MFF, MFN2, MFSD8, MGAT2, MGME1, MICOS13, MICU1, MICU2, MIPEP, MLYCD, MMAA, MMAB, MMACHC, MMADHC, MMUT, MOCS1, MOCS2, MOGS, MPC1, MPDU1, MPI, MPV17, MRM2, MRPL12, MRPL3, MRPL40, MRPL44, MRPS14, MRPS16, MRPS2, MRPS22, MRPS23, MRPS34, MRPS7, MSMO1, MSTO1, MTFMT, MTHFD1, MTHFR, MTO1, MTPAP, MTR, MTRFR, MTRR, MVK, NADK2, NAGA, NAGLU, NAGS, NARS2, NAXD, NAXE, NDUFA1, NDUFA10, NDUFA11, NDUFA12, NDUFA13, NDUFA2, NDUFA3, NDUFA5, NDUFA6, NDUFA7, NDUFA8, NDUFA9, NDUFAB1, NDUFAF1, NDUFAF2, NDUFAF3, NDUFAF4, NDUFAF5, NDUFAF6, NDUFAF7, NDUFAF8, NDUFB1, NDUFB10, NDUFB11, NDUFB2, NDUFB3, NDUFB4, NDUFB5, NDUFB6, NDUFB7, NDUFB8, NDUFB9, NDUFC1, NDUFC2, NDUFS1, NDUFS2, NDUFS3, NDUFS4, NDUFS5, NDUFS6, NDUFS7, NDUFS8, NDUFV1, NDUFV2, NDUFV3, NEU1, NFS1, NFU1, NGLY1, NHLRC1, NNT, NPC1, NPC2, NSDHL, NSUN3, NT5C, NT5C3A, NUBPL, NUP62, NUS1, OAT, OCRL, OGDH, OPA1, OPA3, OPLAH, OTC, OXA1L, OXCT1, PAH, PAM16, PANK2, PARS2, PC, PCBD1, PCCA, PCCB, PCK1, PCSK9, PCYT2, PDE12, PDHA1, PDHB, PDHX, PDK1, PDK2, PDK3, PDK4, PDP1, PDP2, PDPR, PDSS1, PDSS2, PDXK, PEPD, PET100, PET117, PEX1, PEX10, PEX11A, PEX11B, PEX12, PEX13, PEX14, PEX16, PEX19, PEX2, PEX26, PEX3, PEX5, PEX6, PEX7, PFKL, PFKM, PGAM2, PGAP2, PGAP3, PGK1, PGM1, PGM3, PHGDH, PHKA1, PHKA2, PHKB, PHKG1, PHKG2, PHYH, PHYKPL, PIGA, PIGL, PIGM, PIGN, PIGO, PIGS, PIGT, PIGV, PIGW, PINK1, PITRM1, PLA2G6, PMM2, PMPCA, PMPCB, PNLIP, PNP, PNPLA4, PNPLA8, PNPO, PNPT1, POLG, POLG2, POLRMT, POMGNT1, POMGNT2, POMT1, POMT2, POP1, POR, PPA2, PPM1B, PPM1K, PPOX, PPT1, PREPL, PRKAG2, PRODH, PRPS1, PSAP, PSAT1, PSPH, PTCD1, PTCD3, PTPRZ1, PTRH2, PTS, PUS1, PYCR1, PYGL, PYGM, QDPR, QRSL1, RANBP2, RARS2, RBCK1, RBP4, RFT1, RMND1, RNASEH1, RNASEH2A, RNASEH2B, RNASEH2C, RNASET2, ROBO3, RPIA, RPL10, RRM2B, RTN4IP1, RXYLT1, RYR1, SACS, SAMHD1, SAR1B, SARDH, SARS2, SC5D, SCARB1, SCO1, SCO2, SCP2, SDHA, SDHAF1, SDHAF2, SDHAF3, SDHAF4, SDHB, SDHC, SDHD, SEC23B, SECISBP2, SEPSECS, SERAC1, SETX, SFXN4, SGSH, SHPK, SI, SKIC2, SKIC3, SLC12A3, SLC16A1, SLC17A5, SLC18A2, SLC19A2, SLC19A3, SLC22A4, SLC22A5, SLC25A1, SLC25A10, SLC25A12, SLC25A13, SLC25A15, SLC25A19, SLC25A2, SLC25A20, SLC25A21, SLC25A22, SLC25A24, SLC25A26, SLC25A3, SLC25A32, SLC25A38, SLC25A4, SLC25A40, SLC25A42, SLC25A46, SLC27A5, SLC2A1, SLC2A2, SLC30A10, SLC33A1, SLC35A1, SLC35A2, SLC35A3, SLC35C1, SLC35D1, SLC36A2, SLC37A4, SLC39A14, SLC39A4, SLC39A8, SLC3A1, SLC40A1, SLC44A1, SLC46A1, SLC52A1, SLC52A2, SLC52A3, SLC5A1, SLC5A6, SLC6A19, SLC6A20, SLC6A3, SLC6A8, SLC7A7, SLC7A9, SLCO1B1, SLCO1B3, SMPD1, SPG7, SPR, SPTLC1, SPTLC2, SRD5A3, SRRT, SSBP1, SSR4, ST3GAL3, ST3GAL5, STAT2, STS, STT3A, STT3B, STXBP1, SUCLA2, SUCLG1, SUCLG2, SUGCT, SUMF1, SUOX, SURF1, TACO1, TALDO1, TANGO2, TARS2, TAT, TCN1, TCN2, TDO2, TFAM, TFR2, TH, TIMM22, TIMM44, TIMM50, TIMM8A, TIMMDC1, TK2, TKFC, TM6SF2, TMEM126A, TMEM126B, TMEM165, TMEM65, TMEM70, TOMM70, TOP3A, TPK1, TPMT, TPP1, TRAK1, TRAP1, TRAPPC11, TREH, TREX1, TRIM37, TRIT1, TRMT10C, TRMT5, TRMU, TRNT1, TRPM6, TSFM, TTC19, TTPA, TUFM, TUSC3, TWNK, TXN2, TYMP, UGT1A1, UMOD, UMPS, UPB1, UQCC1, UQCC2, UQCC3, UQCR10, UQCR11, UQCRB, UQCRC1, UQCRC2, UQCRFS1, UQCRH, UQCRQ, UROC1, UROD, UROS, USF1, VARS2, VIPAS39, VKORC1, VMA12, VMA22, VPS13C, VPS33B, WARS2, WDR45, WFS1, XDH, XPNPEP3, XRCC4, XYLT1, XYLT2, YARS2, YME1L1
